Paper: PMC11223399
Source: Rummagene, which extracts columns of genes from supplementary tables. Genes are given as human symbols even where the study used another organism, and not in the table's order.

Column: 12964_2024_Article_1718.nxml-Table_1-Viral_entry_receptor
Genes (5): CLEC4M, AXL, DPP4, BSG, ACE2
